Paper: PMC6770226
Gene lists read by software from the paper's tables and supplementary files (Rummagene). Names were converted to human gene symbols, whatever the organism studied; row order is not kept.

Column: ijms-20-04359.nxml--Unnamed_0
Caption: the above-mentioned regulators were not significantly affected by the mono-treatments (indicated by n/a in **Table 3**)  Upstream regulator analysis based on hepatic gene expression of metabolism related genesMetabolism-relatedz-scoreACOX1ATP7BINSIG1INSRNR3C1PPARGC1BSCAPSREBF1SREBF2SIRT2TSC2CDKN2ACNR1CYP51A1CYP2E1EP300FOXO1FOXO3MAT1ANR3C2TP53
Genes (21): CDKN2A FOXO1 FOXO3 CNR1 PPARGC1B CYP2E1 TSC2 CYP51A1 TP53 NR3C2 MAT1A INSIG1 SIRT2 INSR NR3C1 ACOX1 SREBF1 EP300 ATP7B SREBF2 SCAP
